Paper: PMC11140747
Source: Rummagene, which extracts columns of genes from supplementary tables. Genes are given as human symbols even where the study used another organism, and not in the table's order.

Column: ja4c03069_si_002.xlsx-Tabelle1-T_Gene_names
Genes (1868): AAAS, AASS, AATF, ABCF1, ABCF2, ABI1, ABI2, ABLIM1, ABTB2, ABTB3, ACACA, ACAD10, ACADVL, ACBD3, ACIN1, ACLY, ACOT9, ACSL3, ACTG1, ACTL6A, ACTN4, ADAR, ADISSP, ADNP, ADPGK, ADSL, AFDN, AFF1, AFF4, AGAP3, AGO2, AGPS, AHNAK, AIFM1, AIMP1, AIP, AK2, AKAP12, AKAP8, AKAP8L, ALDH18A1, ALDOA, ALKBH3, ALKBH5, ALMS1, ALYREF, AMMECR1L, AMOT, AMOTL1, AMOTL2, AMPD2, ANAPC1, ANKHD1, ANKRD10, ANKRD11, ANKRD17, ANKS6, ANXA1, ANXA11, ANXA4, ANXA5, ANXA6, ANXA7, AP2A1, AP2B1, AP2M1, AP3D1, APC, API5, APMAP, ARCN1, ARFGEF1, ARHGAP17, ARHGAP19, ARHGAP21, ARHGAP35, ARHGEF2, ARHGEF7, ARID1A, ARID1B, ARID4B, ARL6IP4, ARMC6, ARMC7, ASCC3, ASNS, ATF7, ATG2A, ATG3, ATM, ATN1, ATP1A1, ATP1B3, ATP2A2, ATP5F1A, ATP5F1B, ATP5F1C, ATP5ME, ATP5MG, ATP5PD, ATP5PF, ATP5PO, ATXN1, ATXN10, ATXN2, ATXN2L, AURKB, AUTS2, AXIN1, AXIN2, AZGP1, BAG2, BAG3, BAG4, BAG6, BAIAP2L1, BANF1, BASP1, BCAS2, BCKDHA, BCKDK, BCLAF1, BCOR, BCR, BICD1, BIRC2, BIRC5, BMP2K, BMS1, BOLA2, BOP1, BRD2, BRD4, BRIX1, BSG, BTF3, BTF3L4, BUB1, BUB3, BUD13, BYSL, C11orf98, C12orf43, C12orf57, C19orf25, C19orf47, C1QBP, C1orf35, C2CD5, C2orf68, C8orf33, CA2, CACNB2, CACTIN, CACYBP, CAD, CALML5, CALR, CAMK2D, CAMSAP2, CANX, CAP1, CAPN1, CAPNS1, CAPRIN1, CAPZA1, CARM1, CARS1, CASC3, CASP8AP2, CAT, CBL, CBLB, CBLL1, CBS, CBX3, CBX4, CC2D1A, CCAR2, CCDC124, CCDC137, CCDC50, CCDC6, CCDC8, CCDC85B, CCDC85C, CCDC86, CCDC92, CCDC97, CCNK, CCNT1, CCNT2, CCT2, CCT3, CCT4, CCT5, CCT6A, CCT7, CCT8, CD2BP2, CD59, CDC20, CDC37, CDC42, CDC42EP1, CDC5L, CDC73, CDH2, CDK12, CDK13, CDK9, CDKN2A, CDKN2AIP, CDX2, CEBPZ, CECR2, CELF1, CENPV, CEP135, CEP170, CEP170B, CEP350, CEP85, CETN2, CFL1, CHCHD1, CHCHD3, CHCHD6, CHD1, CHD4, CHD7, CHD8, CHERP, CHLSN, CHMP1A, CHMP4B, CHMP5, CHMP6, CHTOP, CIAO1, CIAO2B, CIP2A, CIRBP, CIT, CITED2, CKAP4, CKAP5, CKB, CKMT1A, CLASP1, CLASP2, CLCC1, CLEC16A, CLINT1, CLPX, CLSPN, CLTC, CMC2, CNDP2, CNN2, CNN3, CNOT1, CNOT12, CNOT3, CNOT9, CNP, COA3, COG3, COIL, COMMD9, COPA, COPE, COPG1, COPS8, COQ8A, COX4I1, COX5A, COX5B, COX6B1, COX7C, CPNE8, CPSF1, CPSF2, CPSF3, CPSF4, CPSF6, CPSF7, CPT2, CPVL, CREB5, CREBBP, CRKL, CRTC1, CRTC2, CRTC3, CSDE1, CSE1L, CSK, CSNK1A1, CSNK1D, CSNK2A2, CSNK2B, CSTF2, CSTF2T, CSTF3, CTBP1, CTBP2, CTCF, CTH, CTIF, CTNNA1, CTNNB1, CTNND1, CTPS1, CTR9, CTSD, CTTN, CUTC, CUX1, CYB5R3, CYFIP1, D2HGDH, DACH1, DBN1, DBNL, DBR1, DBT, DCAF13, DCAF7, DCD, DCP1A, DCP1B, DCTN2, DDB1, DDI2, DDOST, DDRGK1, DDX1, DDX10, DDX17, DDX18, DDX19A, DDX20, DDX21, DDX23, DDX24, DDX27, DDX28, DDX39B, DDX41, DDX42, DDX46, DDX47, DDX5, DDX50, DDX51, DDX52, DDX54, DDX56, DDX6, DEK, DGKZ, DHX15, DHX30, DHX36, DHX40, DHX8, DHX9, DIDO1, DIS3, DKC1, DLAT, DLD, DLG1, DLX6, DMAP1, DNAAF5, DNAJA1, DNAJA2, DNAJA3, DNAJB1, DNAJB11, DNAJB12, DNAJC10, DNAJC7, DNAJC8, DNAJC9, DNM1L, DNM2, DNMT1, DNTTIP1, DNTTIP2, DOCK6, DOCK7, DPF2, DPP9, DPY30, DSC1, DSC2, DSG1, DSG2, DSP, DUSP11, DUSP9, DVL3, DYNC1H1, DYNC1I2, DYNC1LI1, DYNC2H1, DYNC2I1, DYNC2I2, DYNLL1, DYNLL2, DYNLRB1, DYRK1A, EBNA1BP2, ECPAS, ECSIT, EDC3, EDC4, EDF1, EEF1B2, EEF1D, EEF1E1, EEF1G, EEF2, EEF2K, EEFSEC, EFTUD2, EHD1, EHD4, EIF2S1, EIF2S2, EIF3A, EIF3B, EIF3D, EIF3E, EIF3F, EIF3G, EIF3I, EIF4A3, EIF4B, EIF4E, EIF4ENIF1, EIF4G1, EIF4G2, EIF5, EIF5B, EIF6, ELAVL1, ELMO2, ELOA, ELOB, ELOC, ELP1, EMC1, EMC2, EMC7, EMC8, EMD, EN2, ENKD1, ENO1, ENY2, EP300, EPB41, EPB41L2, EPC2, EPRS1, EPS15, ERAL1, ERBIN, ERC1, ERH, ERLIN2, ERP44, ESS2, ESYT1, ETFA, EVI5, EWSR1, EXOC4, EXOSC10, EXOSC2, EXOSC3, EXOSC4, EXOSC6, EXOSC9, FABP5, FAF2, FAM114A2, FAM117B, FAM120A, FAM120B, FAM120C, FAM193A, FAM222B, FAM53C, FAM76A, FAM76B, FANCI, FARSA, FASN, FAU, FBL, FBRS, FBRSL1, FBXO21, FGD1, FHL1, FIP1L1, FKBP4, FLII, FLNA, FLNB, FMR1, FNBP1L, FOXC1, FOXG1, FOXJ2, FOXJ3, FOXK1, FOXK2, FOXP1, FRA10AC1, FRMD4A, FTSJ3, FUBP1, FUBP3, FUS, FXR1, FXR2, G3BP1, G3BP2, GADD45GIP1, GALK1, GALNS, GANAB, GAPDH, GAPVD1, GAR1, GART, GATA3, GATA6, GATAD2A, GATAD2B, GCAT, GCFC2, GCN1, GEMIN4, GID8, GIGYF1, GIGYF2, GIT1, GIT2, GLCCI1, GLDC, GLI2, GLUL, GMDS, GMPS, GNAS, GNB1, GNL2, GNL3, GNL3L, GOLGA3, GOLGB1, GOPC, GPATCH11, GPATCH4, GPATCH8, GPBP1, GPBP1L1, GPHN, GPS2, GRB10, GRN, GRSF1, GRWD1, GSE1, GSK3A, GSK3B, GSTP1, GTF2A1, GTF2A2, GTF2F1, GTF2F2, GTF2I, GTF3C1, GTF3C4, GTF3C5, GTPBP1, GTPBP3, GTPBP4, H1-10, H1-2, H1-3, H1-4, H3-3A, H3C1, H3C15, H4C1, HACL2, HADHA, HADHB, HBS1L, HCFC1, HDAC1, HDAC2, HDGFL2, HDLBP, HEATR1, HECA, HELLS, HELZ, HEXIM1, HEY1, HIGD1A, HIP1R, HK1, HMBOX1, HMBS, HMG20A, HMGB1, HMMR, HMOX2, HNRNPA0, HNRNPA2B1, HNRNPA3, HNRNPAB, HNRNPD, HNRNPDL, HNRNPF, HNRNPH1, HNRNPH2, HNRNPH3, HNRNPK, HNRNPL, HNRNPLL, HNRNPM, HNRNPR, HNRNPU, HNRNPUL1, HNRNPUL2, HOMER1, HOMER2, HOXA5, HOXC8, HP1BP3, HPS6, HSD17B10, HSD17B4, HSP90AA1, HSP90AB1, HSP90B1, HSPA4, HSPA4L, HSPA5, HSPA8, HSPA9, HSPD1, HSPE1, HSPH1, HTATSF1, HTRA2, HUWE1, IARS1, IDH3B, IGBP1, IGF2BP1, IGF2BP2, IGF2BP3, IK, ILF2, ILF3, IMMT, IMPDH2, INCENP, ING2, ING3, INPP4A, INTS1, INTS12, INTS13, INTS14, INTS3, IP6K1, IPO4, IPO5, IPO8, IQCB1, IQGAP1, IQSEC1, IRAK1, IRF2BP2, IRS1, IRS4, ISG20L2, ISY1, ITGB1, IVD, IWS1, JMJD1C, JMJD6, JUND, JUP, KANSL1, KARS1, KAT5, KCTD1, KCTD10, KCTD13, KCTD15, KCTD20, KCTD3, KDM1A, KDM6A, KHDRBS1, KHSRP, KIAA1671, KIF15, KIF18B, KIF5B, KIF7, KLHL11, KMT2A, KMT2E, KNOP1, KPNA1, KPNA2, KPNB1, KPRP, KRI1, KRR1, KTN1, LAMB2, LARP1, LARP4, LARP4B, LARP7, LARS1, LBR, LENG8, LEO1, LGMN, LIMA1, LIMD1, LIN28B, LIN7C, LMAN1, LMNA, LMNB1, LMNB2, LNX2, LRCH1, LRCH2, LRCH3, LRPAP1, LRPPRC, LRRC40, LRRC59, LSG1, LSM12, LSM14A, LSM3, LSM4, LSM5, LTF, LTO1, LTV1, LUC7L, LUC7L2, LUC7L3, LUZP1, LYAR, LYZ, MACROH2A1, MAEA, MAF, MAGED1, MAGED2, MAGI1, MAGI3, MAGOHB, MAK16, MALT1, MAML1, MAP3K2, MAP3K7, MAP4, MAP4K4, MAP4K5, MAP7, MAP7D1, MAP7D2, MAP7D3, MAPK1, MAPRE1, MAPRE2, MARCKSL1, MARF1, MARK2, MARK3, MAT2A, MATR3, MAVS, MAX, MAZ, MBD3, MCAT, MCCC2, MCM2, MCM3, MCM4, MCM5, MCM6, MCM7, MCRIP1, MCRIP2, MDH2, MDN1, ME2, MECP2, MED1, MED11, MED14, MED15, MED26, MED29, MED4, MED8, MEIS1, MEIS2, MEPCE, MFAP1, MIA3, MID1IP1, MIF, MIF4GD, MIOS, MITD1, MKI67, MKLN1, MLLT10, MLST8, MMS19, MNAT1, MNT, MNX1, MOV10, MPDZ, MPG, MPHOSPH10, MRE11, MRM3, MRPL1, MRPL11, MRPL12, MRPL13, MRPL14, MRPL15, MRPL28, MRPL37, MRPL39, MRPL4, MRPL40, MRPL41, MRPL49, MRPL53, MRPS11, MRPS12, MRPS17, MRPS18C, MRPS2, MRPS22, MRPS23, MRPS25, MRPS26, MRPS27, MRPS28, MRPS30, MRPS31, MRPS34, MRPS35, MRPS5, MRPS7, MRPS9, MRTO4, MSH6, MSI1, MT-CO2, MTA1, MTA2, MTCL1, MTDH, MTHFD1, MTHFD1L, MTHFD2, MTIF2, MTM1, MTMR12, MTMR3, MTOR, MTREX, MYBBP1A, MYCBP, MYH10, MYH9, MYL6, MYO1C, NAA10, NAA40, NABP2, NACA, NAF1, NAGK, NAMPT, NAP1L1, NAP1L4, NAPA, NASP, NAT10, NCAPD3, NCAPH, NCBP1, NCBP2, NCKAP1, NCKIPSD, NCLN, NCOA5, NCOR1, NCOR2, NCSTN, NDUFA12, NDUFA13, NDUFA2, NDUFA5, NDUFA6, NDUFA7, NDUFA8, NDUFAF3, NDUFB1, NDUFB10, NDUFB3, NDUFB4, NDUFB6, NDUFB9, NDUFS1, NDUFS3, NDUFS6, NDUFS8, NDUFV1, NEDD1, NEDD8, NEK1, NEK9, NELFE, NF1, NFATC1, NFATC3, NFX1, NGDN, NHERF2, NHP2, NIFK, NIP7, NIPBL, NIPSNAP1, NIPSNAP2, NKAP, NKRF, NLE1, NME2, NME4, NNT, NOB1, NOC2L, NOC3L, NOC4L, NOL6, NOL7, NOL9, NOLC1, NONO, NOP10, NOP14, NOP16, NOP2, NOP53, NOP56, NOP58, NOSIP, NOTCH2, NPM1, NPM3, NRAS, NRBP1, NRDE2, NSA2, NSDHL, NSF, NSRP1, NSUN2, NSUN5, NT5C2, NT5DC2, NTPCR, NUBP2, NUCB1, NUCLEOLIN, NUDC, NUDCD1, NUDT16, NUDT21, NUDT5, NUFIP2, NUMA1, NUP133, NUP153, NUP155, NUP188, NUP205, NUP214, NUP35, NUP43, NUP50, NUP93, NUP98, NVL, NXF1, NXN, OBI1, OBSL1, OCIAD1, ODF2, OGT, ONECUT2, OSBPL9, OTUD4, OTUD7B, OTX1, P3H3, P4HA1, P4HB, PA2G4, PABPC1, PABPC4, PABPN1, PAF1, PAFAH1B2, PAFAH1B3, PAICS, PAK4, PALLD, PALS1, PAPOLG, PARD3, PARD6B, PARD6G, PARP1, PATJ, PATL1, PAXIP1, PBX1, PBX2, PBX3, PCBP1, PCBP2, PCF11, PCGF3, PCGF5, PCID2, PCMT1, PDCD11, PDCD2, PDCD2L, PDCD5, PDCD6, PDCD6IP, PDE12, PDE4DIP, PDHA1, PDHB, PDIA3, PDIA6, PDLIM1, PDS5A, PDS5B, PDXP, PELO, PELP1, PES1, PFAS, PFDN2, PFDN5, PFKFB3, PFKL, PFKM, PFKP, PFN1, PGAM5, PGK1, PGRMC1, PGRMC2, PHB1, PHB2, PHC2, PHF21A, PHF3, PHF5A, PHF6, PHGDH, PI4KA, PIAS1, PIK3R2, PIP, PIP4K2A, PIP4K2B, PIP4K2C, PITHD1, PJA2, PKM, PKP2, PLAT, PLEC, PLEKHA5, PLIN3, PLOD1, PLOD3, PLRG1, PM20D2, PNN, POLA1, POLD2, POLDIP2, POLDIP3, POLE, POLE3, POLE4, POLR1A, POLR1C, POLR2A, POLR2B, POLR2C, POLR2H, POLR2I, POP1, POP7, POU3F2, POU3F3, PPAN, PPAT, PPFIA1, PPHLN1, PPIA, PPIB, PPIG, PPIH, PPIL1, PPIL2, PPIL4, PPIP5K2, PPP1CA, PPP1CB, PPP1CC, PPP1R10, PPP1R13L, PPP2CA, PPP2R1A, PPP2R2A, PQBP1, PRDX1, PRDX2, PRDX3, PRDX4, PRDX6, PREB, PRIM1, PRKAA2, PRKAR2A, PRKCI, PRKCSH, PRKDC, PRMT5, PROSER1, PRP4K, PRPF19, PRPF3, PRPF31, PRPF38A, PRPF38B, PRPF4, PRPF40A, PRPF6, PRPF8, PRPS1, PRPS2, PRPSAP2, PRR12, PRR14L, PRR3, PRRC2A, PRRC2B, PRRC2C, PSAP, PSIP1, PSMA1, PSMA2, PSMC1, PSMC2, PSMC3, PSMC4, PSMC5, PSMC6, PSMD11, PSMD2, PSMD3, PSMD7, PSME3, PSMF1, PSPC1, PSPH, PTBP1, PTPN13, PTPN14, PTRH2, PUF60, PUM1, PUM3, PURA, PWP1, PWP2, PYCR1, PYCR2, PYCR3, QTRT2, R3HDM1, RAB10, RAB11FIP1, RAB11FIP5, RAB14, RAB1A, RAB2A, RAB5A, RAB5C, RAB6A, RAB7A, RAB8A, RAB9A, RABEP1, RACK1, RAD21, RAD50, RADX, RAE1, RAI1, RALY, RAN, RANBP10, RANBP2, RANBP6, RANBP9, RANGAP1, RAPGEF2, RAPGEF6, RARS1, RAVER1, RAVER2, RBBP4, RBBP5, RBBP6, RBBP7, RBFOX2, RBM10, RBM12B, RBM14, RBM15, RBM15B, RBM17, RBM20, RBM22, RBM23, RBM25, RBM26, RBM27, RBM28, RBM3, RBM33, RBM34, RBM39, RBM4, RBM42, RBM5, RBM6, RBM7, RBM8A, RBMX, RBSN, RCC1, RCC1L, RCC2, RCN2, RCOR1, RDH13, RERE, RFX7, RICTOR, RIF1, RILPL1, RIMOC1, RING1, RIPK2, RMND5A, RNASET2, RNF111, RNF181, RNF2, RNF20, RNF40, RNMT, RNPS1, RPA1, RPA2, RPA3, RPAP1, RPAP3, RPF2, RPIA, RPL10, RPL10A, RPL11, RPL12, RPL13, RPL13A, RPL14, RPL15, RPL17, RPL18, RPL18A, RPL19, RPL21, RPL22, RPL22L1, RPL23, RPL23A, RPL24, RPL27, RPL27A, RPL28, RPL29, RPL3, RPL30, RPL31, RPL32, RPL34, RPL35, RPL35A, RPL36, RPL37A, RPL38, RPL4, RPL5, RPL6, RPL7, RPL7A, RPL7L1, RPL8, RPL9, RPLP1, RPLP2, RPN1, RPP30, RPRD1A, RPRD1B, RPRD2, RPS10, RPS11, RPS12, RPS13, RPS14, RPS15, RPS15A, RPS16, RPS17, RPS18, RPS19, RPS2, RPS20, RPS21, RPS23, RPS24, RPS25, RPS26, RPS27, RPS28, RPS3, RPS3A, RPS4X, RPS5, RPS6, RPS7, RPS8, RPS9, RPSA, RPTOR, RPUSD3, RRBP1, RRP12, RRP1B, RRP7A, RRP9, RRS1, RSBN1L, RSL1D1, RSRC1, RSRC2, RTCB, RTRAF, RUFY1, RUVBL1, RUVBL2, RXRA, RXRB, S100A7, S100A8, S100A9, SAFB, SAFB2, SAP130, SAP18, SAP30, SAP30BP, SAR1A, SAR1B, SARNP, SART1, SART3, SATB1, SATB2, SBF1, SCAF11, SCAF8, SCAMP3, SCLY, SCML2, SCRIB, SDCCAG8, SDF2L1, SDHA, SDHB, SDR39U1, SEC13, SEC16A, SEC22B, SEC23A, SEC23B, SEC23IP, SEC24B, SEC31A, SEC61G, SEH1L, SENP1, SENP2, SERBP1, SERPINH1, SETD1B, SETD2, SF1, SF3A1, SF3A2, SF3A3, SF3B1, SF3B2, SF3B3, SF3B4, SF3B5, SF3B6, SFPQ, SFSWAP, SFXN1, SH3GLB1, SHKBP1, SHMT2, SIK3, SIN3A, SINHCAF, SKIC8, SKP1, SLC12A2, SLC16A1, SLC1A5, SLC25A11, SLC25A13, SLC25A3, SLC25A5, SLC25A6, SLC27A4, SLC39A10, SLC39A6, SLC3A2, SLC4A1AP, SLC4A2, SLC4A7, SLIRP, SLIT2, SLTM, SLX9, SMAD1, SMAD2, SMAD4, SMAD5, SMARCA4, SMARCB1, SMARCC1, SMARCC2, SMARCD1, SMARCD2, SMARCE1, SMC1A, SMC2, SMC3, SMC4, SMG6, SMN1, SMU1, SMURF2, SNAP29, SNAPIN, SND1, SNIP1, SNRNP200, SNRNP27, SNRNP40, SNRNP70, SNRPA1, SNRPB2, SNRPC, SNRPD1, SNRPD2, SNRPD3, SNRPE, SNRPF, SNU13, SNW1, SON, SOS1, SPART, SPC24, SPEN, SPOUT1, SPTAN1, SPTBN1, SREK1, SRP14, SRP19, SRP68, SRP9, SRPK1, SRPK2, SRPRB, SRRM1, SRRM2, SRRT, SRSF1, SRSF10, SRSF11, SRSF2, SRSF3, SRSF4, SRSF5, SRSF6, SRSF7, SRSF9, SSB, SSBP1, SSR4, SSRP1, STAU1, STIM1, STIP1, STOML2, STRAP, STUB1, SUB1, SUDS3, SUGP1, SUGP2, SUPT16H, SUPT4H1, SUPT5H, SUPT6H, SURF6, SWAP70, SYAP1, SYF2, SYMPK, SYNCRIP, TAB1, TAB2, TACO1, TAF10, TAF15, TAF2, TAF4, TAF8, TAGLN2, TARDBP, TARS2, TASP1, TBC1D10B, TBC1D4, TBCA, TBL1X, TBL1XR1, TBL3, TBPL1, TBX1, TCERG1, TCF12, TCF20, TCF25, TCF3, TCF4, TCOF1, TCP1, TENT4B, TET1, TET2, TFAP2A, TFAP4, TFB2M, TFIP11, TFRC, THOC2, THOC3, THOC6, THRAP3, TIMM13, TIMM44, TIMM8A, TIPRL, TJAP1, TJP1, TJP2, TK1, TKT, TLE1, TLE3, TLE4, TLE5, TLN1, TMA16, TMED10, TMED9, TMEM131, TMEM263, TMOD3, TMPO, TNFAIP1, TNIK, TNIP1, TNKS, TNPO1, TNRC18, TOMM22, TOMM6, TOMM70, TOP1, TOR1AIP1, TOX4, TP53, TP53BP1, TP53BP2, TPD52, TPD52L2, TPI1, TPP1, TPR, TPX2, TRA2A, TRA2B, TRAP1, TRIM28, TRIM32, TRIM33, TRIM71, TRIO, TRIP10, TRIP4, TRIP6, TRMT10C, TRMT112, TRMT1L, TRMT6, TRMT61A, TROAP, TRPT1, TSC2, TSC22D1, TSEN34, TSLIG3A, TSR1, TTC33, TTF2, TTLL12, TUBA1C, TUBB, TUBB2A, TUBB4A, TUBB4B, TUBB6, TUBB8, TUBGCP2, TUBGCP3, TUBGCP4, TUBGCP6, TUFM, TUSC1, TWNK, TXN, TXNDC12, TXNDC5, TYSND1, U2AF1, U2AF2, U2SURP, UBA1, UBALD1, UBALD2, UBAP2, UBAP2L, UBE2O, UBL4A, UBN1, UBR5, UCHL3, UFM1, UGGT1, UGP2, UPF1, UPF3B, UQCC2, UQCRB, UQCRC1, UQCRC2, USF3, USO1, USP10, USP15, USP19, USP22, USP24, USP34, USP39, USP53, USP54, USP7, USP9X, UTP14A, UTP18, UTP20, UTP4, UTRN, VAC14, VAMP3, VAPA, VAPB, VARS2, VAT1, VCL, VCP, VCPIP1, VDAC1, VDAC2, VDAC3, VGLL4, VIM, VIRMA, VMAC, VPS13C, VWA8, WAC, WAPL, WARS2, WASF1, WBP11, WDCP, WDR18, WDR24, WDR26, WDR3, WDR33, WDR46, WDR48, WDR5, WDR6, WDR74, WDR77, WDR82, WIPI2, WIZ, WRAP73, WRNIP1, WTAP, WWP2, XPO1, XRCC5, XRCC6, XRN1, XRN2, YAE1, YAP1, YARS1, YBX1, YBX3, YEATS4, YLPM1, YME1L1, YPEL5, YTHDC2, YWHAE, YWHAG, YWHAZ, YY1, YY2, ZBTB43, ZC3H11A, ZC3H13, ZC3H18, ZC3H4, ZC3HAV1, ZC3HAV1L, ZCCHC14, ZCCHC3, ZCCHC8, ZFP36L2, ZFP91, ZFR, ZGPAT, ZIC2, ZIC3, ZIC5, ZMIZ1, ZNF143, ZNF24, ZNF281, ZNF318, ZNF326, ZNF346, ZNF503, ZNF552, ZNF598, ZNF608, ZNF609, ZNF629, ZNF638, ZNF652, ZNF687, ZNF703, ZNF768, ZNRD2, ZPR1, ZRANB2, ZSCAN26, ZSWIM8, ZW10, ZWILCH
